Paper: PMC11220028 (part 2 of 2)
Gene lists read by software from the paper's tables and supplementary files (Rummagene). Names were converted to human gene symbols, whatever the organism studied; row order is not kept.

Column: 41419_2024_6860_MOESM5_ESM.xlsx-Table_S4-Unnamed_15
Genes (1171): MME PICALM SYN3 PPIH COLGALT1 EME2 CCDC33 TAGLN2 NADK MEGF8 MARF1 BRMS1 TMEM255B ZFPM1 PRMT2IP TEX44 MOB3A PLPP2 RPS26 JAK3 STK32C SSH1 SMAD4 BMAL2 TMEM41A SPNS2 UBE2Q1 TSTD2 COMP CIRBP TM9SF4 ATP2B4 UBE2I ZSCAN20 B4GALT5 ADPRHL1 GNA14 MPHOSPH6 AVPI1 SAE1 SERPINB6 YAP1 MPDU1 EEIG1 SMC1A AGPAT3 ADHFE1 CELSR1 TLE2 ADGRB1 CD22 ZMYND19 DALRD3 PSMC5 B3GALNT2 SPTBN4 APRT TRMT1 ZBTB4 CDKN1C MYCBP2 CPN2 PIM3 MEAK7 GPN2 MUC6 RNF215 NKD2 ANKRD2 CYP11B2 ELF3 CEP131 ZDHHC11 APEH MET PLCD3 SHC1 BARD1 APBB1 HSPA5 STK11 WDR6 NTHL1 NIPBL JARID2 CLDN9 CRY2 SRC CCND3 ZNF518A SCRIB RBM15B NIBAN2 ZBTB25 SLC67A1 FCER2 NUP188 FGFR2 DGKG EXD3 GATA5 ZC3H18 ZNF696 C17orf67 LRRC40 GSN SNRNP70 FASTKD4 TACC2 PDP1 CYP4F22 GTF3C5 MRPL4 HEXIM2 SLC1A7 EXOSC4 RBFOX3 FAM187B ZNF687 SPPL2A HNRNPA0 BRCA1 PDE2A SPC24 CDC37 VPS26A RPL15 POLE ZMIZ1 RAD9A ZNF467 UQCC4 PRPF40A RCE1 SMAD3 IFT74 HRAS ALK PALD1 SLC22A11 BRD7 AURKB ACTB SLC44A4 CRELD1 SLC39A13 ST6GALNAC1 YDJC PHPT1 ZNF34 RARA CENPP LSS SLC44A2 ARFIP2 GADD45G RARG MST1R CPNE1 KCNH3 STRN4 H2BC5 TMEM259 PDE9A APCDD1L ERBB3 BLTP3A PIK3CA SBNO2 GRINA DUSP4 TRIM47 NR1D1 ALOXE3 NTSR1 GJC2 RSAD1 MED11 DNM1 HES1 ZNF292 METAP1D TRIR CACTIN GRIN1 ITPRIPL2 PHKG2 ARAF CNFN MUC17 USP32 TOP3A SLC9A5 ARHGAP39 TNFRSF12A ALDH3A2 EIF3B CDA MYO18A MUC5B BAK1 ZNF79 NPM3 RNF135 CRLF1 INSL5 UQCRC1 PDP2 DUSP14 MAP3K14 CLEC3B C19orf25 SNRPE ADIRF MICA NTRK2 UQCC2 GRM7 CCDC97 MYO9A ARL2 KDM5A CIMIP2A RAB20 AFG1L RIMS4 MARK1 RAI1 TFDP1 SNAI3 SGK3 OR14A16 B3GNT3 KMT2E FOXO1 DHX33 TOP1MT HERC3 PIDD1 CDK5RAP2 ZFP36 SCARB1 ANKRD11 CLPP NOG STX4 ATXN1 HIVEP1 SEPTIN5 PSMD4 MTF2 PDGFB TXLNA PSMA5 TSKS CSNK1G2 PRKAR1B SLC25A25 LHFPL5 SHANK2 TMCC2 ZNF527 ARFRP1 TOR4A DLX3 ELOC SH2D3C EGR3 DNM2 HDGF SDCBP2 FHIP1B ARHGEF16 H3C2 PHC3 DHRSX ZNF628 PAFAH1B3 E2F3 NTRK1 MADCAM1 CXXC5 SHC2 MRPL17 PPFIA3 CCNI2 PRKCI ITGB2 FRAT2 PLEC TMEM222 DLX4 SLC4A2 NCS1 ZNF469 ZXDC RAD54L2 ENO3 KIF15 RCN3 JMY G6PC3 TMEM101 FOS UBP1 DCAKD MICAL2 CREB3L3 DOK7 SGSM2 NDST1 GLIS2 ILF3 SPOUT1 PTGER1 CDC16 EIF3G TRIP4 RNF213 ARPC5L SYNRG CHRM4 GAS6 EPHB1 PHF10 GPRC5C ANKRD13A HIGD1A STON2 MYBBP1A SLC6A6 ADAR SYNGAP1 ABLIM2 INKA1 CZIB ADSS1 ZMAT3 NDFIP1 CACNA1H RUNDC3A DPM1 NTMT1 PTPN11 TGM2 FNBP1L NME1-NME2 LAMA5 TCF7L1 PTK2 FDFT1 TMEM9B PFAS CD70 MRGBP HNRNPA1 C16orf89 ST3GAL1 KCNAB2 SLC6A3 RPS13 NRAS GNAS ZBTB46 RAB33B PLD6 HK1 SLC6A9 ENOPH1 PRSS8 KLF9 SHC3 EID1 SRSF10 DNAJB6 ZNF488 CDK6 PTPRU NECTIN2 TSC22D1 RNF208 SH2D6 OCIAD1 TTLL3 ARFGAP1 GLI4 ANAPC4 ATP1A3 LUC7L3 DEFB115 TIMP2 PHF23 COTL1 ZNF260 HIVEP3 GALNT2 NT5DC4 PDIA5 DCK PARP4 PPL NRBP1 COL5A1 CASR GADD45A NCOA3 DAXX POU2F2 EFCAB6 ZNF250 RAB26 LGR6 ANXA7 PCNX3 SURF6 PCMTD2 ATRX FRAS1 TYK2 SEMA4D PEPD TMEM204 SLC34A2 MAST3 NUAK2 TMEM120A GATAD2A PC RALGDS POLR3G NDUFAF4 TCTA SCRT2 PLXNA4 SLC9A3 BCAR3 LCN12 MAP3K11 DNAJC21 QSOX2 HES7 ERBB2 PYCR3 DTHD1 MAN1C1 RBM15 OGFR HOXC10 PIK3R3 RFC2 LRP8 ANXA4 NOTCH1 CCDC24 TEF WNT9B NOP2 PAPPA AGL AP1G1 COPG1 RHOD LMLN ANAPC13 TAMALIN SYT5 CAMTA2 MTOR TSC2 PPRC1 NEK6 SHLD2 CBX5 TEAD2 MATK SET FANCA SLC43A2 SKAP2 SLC9D1 CCDC91 BUD31 JAGN1 RNF6 PRDM16 HDAC5 ZNF276 VMA12 CD248 PCDH7 LRSAM1 EEF1A1 BRPF1 RHOC STAM2 KAT5 UHRF1 KRT81 POLR2H C1QTNF9 TEFM TLE5 SLC39A1 OBI1 TLCD1 EIF3E TMEM67 BAHCC1 PMVK CIZ1 BTN3A2 NRDC NGFR FBXL14 BAIAP2 NSD2 AIF1 TENT4A DPP4 SPNS3 MRPL40 DRC8 SIRT5 FBRS GATA2 MYO1F CCDC57 NACA2 CCNL1 RPH3AL LOC112694756 DDX20 RTEL1 NF1 ABTB2 ARHGEF1 CTDNEP1 ERGIC1 MRPL48 AXL SLC12A7 DDAH1 PLD3 RYR1 VPS52 MTHFD1L NDUFS3 AHRR TRAPPC9 DIPK1B IPPK XPA MUC16 SLC7A6OS SHISAL1 HSD17B12 NSMCE2 CREB3L4 TP53INP2 RAB40B ACY1 CLIP4 S100A16 GGNBP2 MKRN2 MADD MAGEF1 CDK4 CDH1 PHLDB1 MYC CALM3 NAPRT DMBX1 STXBP1 ABRACL PLPPR4 SLC7A6 SIPA1 KIF22 BECN1 AK1 SLC6A4 GARS1 TUBA4A TMEM248 MICAL3 LPCAT1 HACL2 BHLHE41 MYBL1 IL17REL SLC34A3 SPRED1 PLEKHG4 TCF25 SMYD4 SSTR5 UBAC1 CDK5RAP3 ISG15 UBE2G2 WDR12 SHISA5 CD151 PIEZO1 PPP1R16A TRERF1 GET4 FSD1 GRID1 TOMM34 TNNT3 ARHGEF10L NANS MIER2 GFPT2 SLC45A4 HPCAL1 CNTN5 VAT1 COMT FUBP3 PRPSAP1 ABCA2 AMOTL2 CLEC16A GAREM2 PKP3 EML2 SIGMAR1 C2CD2 COX14 ACSF3 ARMC2 MATN2 TOX2 CCDC51 ARHGAP23 TNS3 B4GALT2 WNT7B LRRC8A PHLDA2 AKAP8L ANTXRL HSP90AA1 MAP2K2 COL22A1 FOSL1 LAMP1 SLC61A1 DHRS3 PTDSS1 SENP3 BRPF3 PDXK PLEKHG2 SLC39A7 TH OSGIN1 TIMM13 FMNL1 GOLIM4 BCL2L12 CNIH3 BET1L GPIHBP1 APC SCRN2 EIF4A2 ATP13A3 PDIA4 SECTM1 FGFR3 ARL6IP1 WNT3A TNK2 PIP5K1C ITGAE ABR NUF2 GNL1 WRNIP1 TBC1D31 AR ZCCHC10 TRIM14 NUDC DPP9 NDUFAF6 MYBPC3 MCF2L LMTK3 VGF CDC42EP2 DCAF17 CLSTN2 MEOX1 IL11 CLPSL1 KLLN EXOC3 DNAJB12 AKT2 PPP1R13L DUS3L PPP1R18 EEF1D OTUD3 SLC5A5 TNS1 MAP1LC3B NUBP1 NACC2 GSE1 CCND1 POLR3K MTHFD2 TOR1B PURA SYNGR4 PODNL1 AGT IGF2BP3 RPL23A RNPEP CLCN6 ZNF546 KCNQ2 ANGPTL4 CCDC8 RBBP8NL BLOC1S2 KCNN4 UQCRC2 KCTD21 NFIX DOCK6 MISP CD55 OLFM1 TCF3 RET ZNF395 S100A6 JRK PDE4A NRSN1 TSFM DHX57 FXYD5 STAMBP UBQLN1 MYO10 CD74 ZNF398 VIPR2 PWWP2B PRKACA NFIC FARP1 ANXA11 TRIO DYNC2I2 SBK2 PPP1R14C MMACHC SOHLH1 MPG MAPK8IP3 ARID2 PI4KB NCOR2 RIN1 SMG5 EFNA1 GJB6 COG1 ITGB4 H2BK1 PODXL SCN4A TUBB4B PER1 TDRD3 GMNN UNC13A FGFR1 TXN CDK12 RNASEH2A LRRFIP2 SLC1A3 DRC11L STAT6 MLST8 SLC38A1 IMPDH2 MNT NAA16 CYRIB LZTS2 FOXC1 STT3B TACSTD2 BBC3 XPR1 MUC5AC CIC HDAC4 GIPC1 EXOC3L4 KMT2D QRICH2 MATR3 REX1BD CD274 MIF4GD PTGDS CYP2J2 CEP63 STX1B RAB3GAP2 IQCJ-SCHIP1 RAF1 ADAMTSL4 EGFR PAXX PTBP1 ATF4 CIPC CHST3 EPB41L1 CLDN7 DOC2A RUNDC1 GIPR PRPF6 FAT1 SLC6A19 PRKAG2 ERCC1 IER5L SSPN COL13A1 MKNK2 MTO1 PTK6 CSTF2T GARNL3 UCKL1 RPL36 TFAP2A RIC8A ZNF84 IFI30 RASA3 TOGARAM2 VDAC2 KIFC3 PSCA AATF CES3 TP53 GUCA2A KNDC1 MYG1 ID1 CHCHD6 DDR1 PTPA VASN CYB561 KDM4B ATP5F1D NFKB2 MAZ ABCB6 COL11A2 GKN2 METTL25B DAZAP1 LRP6 LAMB2 CACNA1B MYD88 GTF2H1 TIMP3 LMNA SUB1 FJX1 CARS2 ACOT11 HMGA2 TCEA2 NDC1 VEGFA YBX2 PTGES2 CRTAC1 MFN1 P3H2 SHANK3 MED8 DMRTB1 LAPTM4B SHKBP1 ACLY RPL35A ATAD2 OSBPL11 TRHR OXSR1 AIG1 LEO1 BRCA2 CLN6 LHX2 TOMM40 SPATA20 TMC8 GET3 ARHGAP45 DEDD2 LIG1 UBAP2 VILL DCAF13 ADAM11 TRA2B SLC2A4RG TMPRSS9 TERT ARRB1 OR10P1 TBC1D13 NBEAL1 EBNA1BP2 CDKN1A COL7A1 SPG21 SNAI1 SMOX MRPL36 SLC10A2 CORO7 ZNFX1 CNPY3 NPM1 ASCC3 TSSK2 IRF1 TUBGCP6 LSP1 KHDC1 SYT8 PALS1 SH3TC1 CDKN2A ABTB1 FAM81A RREB1 WDFY2 XPO5 PDGFRA RAP1GAP2 IFRD2 MUC2 SLC52A2 UBE2QL1 DCTPP1 IL12RB1 TPP2 CCDC183 HNF1A RPL3 PHF19 ATAD5 ERCC6L2 DOLPP1 KDM6B ARHGAP1 MBD3L1 MYMK ZNF786 TARS1 APBB3 GPC1 TUFM SMIM29 KIAA1755 RPL7L1 SMURF2 TMEM268 HIRIP3 CHRAC1 ADK SEMA3F BCL9L KIT CTNNB1 FUCA2 FMC1 ITPK1 DAB2IP KAT6B RELT SPAG1 RXRA CARS1 BAG6 RTN4R RPN1 SH3GL1 RIPOR3 DNAJA3 SMARCD3 MKS1 MIDN NFIB MRPL39 CPNE7 PPP1R9B CSNK1D ARRDC1 HNRNPUL1 U2SURP ANP32B MUC1 MANBAL PGC ARHGEF2 TBKBP1 ERICH1 DCXR MSH2 VSTM5 PIP5KL1 ARL4C HOMER3 ANKRD10 PLEKHH3 KIAA1671 SMO TSEN2 GSDMD MAPT PRDX3 TSEN34 FAM20C DDX21 RBM22 TSNARE1 PLK5 QTRT1 EXOSC3 ARHGEF26 KPNB1 LY6L SENP6 ABCC3 ANO8 AKAP11 SARM1 TGIF2 GPR179 APC2 OR6A2 EVI5L LGI4 ATP9A MAG DPEP1 ELAVL3 MAPK8 TEKTIP1 IPO7 MINK1 INPP5E CDON LIFR SRCAP ARRB2 BMAL1 EPOR RAB3A EPOP LTAP1 HIRA NAT10 ATF6B SACK1E ZNF622 DEAF1 IL11RA ACOT7 SLCO4A1 RRM1 CNOT10 CHRNA4 CRY1 DBR1 WFIKKN1 PTP4A3 ENO1 KGD4 TRIB1 PITPNM3 ARNT CARD19 OBSCN THAP8 CMTM4 IFITM10 ARID1A KCNJ12 DLG5 REEP6 ETV4 TYW5 TECR SSBP4 TAF7 CELSR3 PLAAT3 RPLP1 ATM PSMB10 RP1L1 LEKR1 PSMD3 SCRT1 CHD3 PEDS1 SLCO1C1 DNAAF5 LTBP4 H4C12 UBR2 NTRK3 FLCN S1PR4 ROS1 HSPG2 BCAS4 VPS13B CELF5 GTF3C4 NAGLU HARBI1 CAMKK1 FITM2 MLH1 IQSEC2 TXNDC15 ERVK3-1 OVCA2 C19orf12 TAF1B ZFP36L2 PAFAH2 ZC3H3 THSD8 RBSN LRRC14 P2RY6 CYTH2 CDCA2 ZNF335 XKR9

Column: 41419_2024_6860_MOESM5_ESM.xlsx-Table_S4-Unnamed_18
Genes (1171): HES7 RAD54L2 PCNX3 SYN3 FAM187B ALDH3A2 TOP3A ARHGEF10L PWWP2B TEKTIP1 PALS1 CDKN2A PDP1 RNF135 CRLF1 CCDC183 TERT ABTB2 KLF9 TLE5 PRSS8 COTL1 IL11RA CSTF2T MUC5B PDE9A NFIX AGL DNAAF5 CPN2 CENPP RARG SEPTIN5 ATF4 RARA SCRT1 PITPNM3 ERBB3 IFT74 RELT SCRIB EIF4A2 HNRNPUL1 CRY2 ARHGEF26 MPHOSPH6 MRPL17 DLX3 RNF208 BCAR3 RPLP1 ELOC IER5L METTL25B PTGER1 TRERF1 SIPA1 NSD2 SLC67A1 SLC2A4RG YDJC RFC2 PSMA5 ERCC6L2 MYO18A MICAL2 SMOX GPN2 AGPAT3 OVCA2 BMAL1 GET3 TLE2 SLC12A7 DDX20 RPL36 CPNE7 CLDN7 BMAL2 PEPD SSTR5 ZC3H3 MRPL39 IRF1 CACNA1H DBR1 HEXIM2 ARHGAP1 LTBP4 TIMP2 AK1 MYD88 DNAJC21 RAD9A CLIP4 DALRD3 PODNL1 ZNF687 TMEM259 SLC38A1 MAP1LC3B POU2F2 TSSK2 TGM2 DLX4 SLC7A6 PALD1 TOR1B SYNRG JAK3 MYMK C1QTNF9 EML2 UBQLN1 TEX44 CELF5 HSPA5 TYW5 CCDC91 MTHFD2 JARID2 MBD3L1 GUCA2A CDK12 ERBB2 CACNA1B SH2D3C RAB40B SPATA20 QRICH2 RPL35A PRDX3 ZBTB46 NIPBL EEF1D CDC16 FOXO1 ARHGAP45 CAMKK1 TTLL3 SLC10A2 MAPT NTMT1 EIF3G MISP BCL2L12 PIK3CA COLGALT1 HSP90AA1 FRAT2 FNBP1L DOC2A WNT7B ANAPC13 PIEZO1 FRAS1 ATP13A3 GSDMD KDM4B DTHD1 P3H2 LPCAT1 TNFRSF12A SMIM29 CBX5 GLIS2 OGFR MAP3K14 SPPL2A HK1 SLC61A1 DCTPP1 NSMCE2 NF1 HDGF NFIC PLD6 ARID2 NPM3 AHRR ARNT EXOC3 SLC6A6 TMEM9B GARNL3 ATP2B4 ACY1 DNAJB12 KCNJ12 TSKS XPO5 ZCCHC10 MST1R PSMB10 SEMA3F B3GALNT2 ZNF398 DAZAP1 DPP4 FOSL1 NT5DC4 PMVK MED8 KAT6B PHKG2 PPP1R16A RIMS4 GTF2H1 ST3GAL1 DCAKD CCDC97 SHC2 GNA14 CNPY3 TACSTD2 BLOC1S2 MRPL40 RNPEP ITGAE SLC45A4 MTF2 PKP3 BCAS4 FAT1 ARL2 FLCN BAK1 KMT2D TNNT3 MYBPC3 MATK SGSM2 DUSP14 MPG TBKBP1 TRAPPC9 CCND1 CDON ANKRD11 PDGFRA IFITM10 TRIR IFRD2 TSC2 RAI1 ABCB6 IGF2BP3 TCEA2 PPP1R9B PER1 SARM1 DDR1 DHX57 B4GALT5 CEP63 FHIP1B BAG6 NEK6 NRBP1 KIAA1671 SPG21 TSNARE1 ZNF276 LGR6 ZC3H18 PLEKHG4 CCDC8 BRPF3 NDUFAF6 RUNDC3A KCNN4 VEGFA CD248 MYG1 PRKAG2 CLDN9 MANBAL NAGLU ABTB1 SHISAL1 MADD CIC SLC9A5 OLFM1 NTSR1 NDUFAF4 TAF1B GET4 KPNB1 CDA MAST3 TPP2 LEKR1 ZNF622 NADK CD70 BAHCC1 EIF3E GRID1 HACL2 AP1G1 ZNF518A LRP8 VPS26A LUC7L3 UBR2 B4GALT2 CD55 LAMP1 CDK4 TYK2 SH3GL1 SSBP4 TBC1D31 EVI5L NDFIP1 ITGB2 ABLIM2 TRHR TUBB4B TOMM34 MAPK8IP3 RREB1 EPOR LCN12 FANCA RPL23A SLC5A5 CDK5RAP3 TFAP2A FBXL14 SPRED1 BHLHE41 BTN3A2 ARL6IP1 OR6A2 NACA2 BECN1 SEMA4D DMBX1 SMO HOMER3 REX1BD XKR9 UHRF1 GPR179 MUC17 MUC1 MKS1 SCN4A TECR GTF3C5 VSTM5 LMTK3 SMAD3 PLK5 ANTXRL IL11 DPEP1 TEFM GIPR C19orf25 PICALM SBK2 LMNA AMOTL2 DYNC2I2 NAPRT FAM81A SPTBN4 IPPK MUC2 TNK2 TMEM255B NIBAN2 PODXL TUBA4A NDST1 ELAVL3 MYBBP1A AR CD151 EPOP PHC3 CMTM4 HSD17B12 WFIKKN1 THSD8 SLCO1C1 FITM2 RIPOR3 ANKRD10 MLH1 PPIH GAREM2 DCK VPS13B YBX2 ZMYND19 EPHB1 STAT6 RBBP8NL CLN6 PTPA COL5A1 BRCA2 TMEM222 TFDP1 ARHGAP39 NCOA3 MED11 CALM3 FXYD5 EXD3 TM9SF4 ARHGEF2 KRT81 ST6GALNAC1 DEFB115 FASTKD4 PLEKHG2 RHOC PURA TARS1 VILL GRM7 G6PC3 KGD4 LIG1 CAMTA2 TSEN2 CYTH2 PLPP2 ARRDC1 XPA ATAD5 ZNF260 FMNL1 BARD1 FUCA2 OR10P1 P2RY6 RNASEH2A CREB3L3 ARID1A MAP2K2 ARAF TUFM PCDH7 REEP6 KLLN VDAC2 PPRC1 POLR3G PYCR3 SHANK3 SHKBP1 SCRT2 SRCAP GOLIM4 PGC MICAL3 PLD3 ARFRP1 UBE2I EXOSC3 ATXN1 ZNF469 FCER2 TIMM13 TMPRSS9 KNDC1 MUC6 AIF1 KCNQ2 CARS2 WDFY2 ZNF84 CZIB USP32 TBC1D13 SSH1 BCL9L TRMT1 CACTIN COL7A1 SPNS2 IQCJ-SCHIP1 LMLN CARS1 SMAD4 GFPT2 PSMD4 CNTN5 CD22 EXOSC4 SCARB1 H3C2 CHD3 C17orf67 SGK3 CSNK1G2 CCND3 FJX1 RAF1 CYRIB EXOC3L4 LRRC8A STT3B PFAS RCE1 ATF6B TXNDC15 RPS13 KIAA1755 PLPPR4 GPC1 GMNN CCDC57 KHDC1 MARF1 PTP4A3 SLC4A2 SNRPE NOTCH1 TEAD2 NBEAL1 CDK5RAP2 KDM5A ZMAT3 TGIF2 TXN MCF2L ADAR SOHLH1 ZNF34 SHISA5 SACK1E PTPN11 COX14 GLI4 TAF7 MARK1 FMC1 COPG1 SMURF2 MTOR TMCC2 ITGB4 SBNO2 SKAP2 ACOT7 SHC1 PRKAR1B THAP8 SPAG1 NOG FDFT1 MNT GJB6 SLC44A4 FAM20C CRTAC1 INSL5 DNM1 PDE2A WNT3A VIPR2 E2F3 SNAI1 LSS PHF23 BRD7 SPOUT1 CDC37 AKAP8L NR1D1 TMEM268 PHLDA2 SLC6A19 SMYD4 CRY1 MATN2 AURKB B3GNT3 TACC2 PIM3 SLC1A3 DOLPP1 COMT MET KCNH3 YAP1 JAGN1 NFKB2 GTF3C4 SLC25A25 MYC UQCC2 DEAF1 RAB3GAP2 ALOXE3 ARHGAP23 GALNT2 TSFM AKAP11 SLC1A7 TP53 SENP6 TRIP4 SUB1 CCDC33 DNM2 OBSCN CELSR3 CHST3 NUDC APBB1 GKN2 TH SSPN STX1B BAIAP2 WRNIP1 NANS FGFR3 DRC8 ZNF696 NUAK2 ARRB2 ERICH1 OBI1 DMRTB1 FGFR1 COG1 DOK7 NRAS MEOX1 COL11A2 SMG5 ANKRD13A ZNFX1 UNC13A CTNNB1 MYCBP2 TP53INP2 ANGPTL4 HIGD1A SPC24 CEP131 SHANK2 CNIH3 PIK3R3 GATAD2A PTK6 STXBP1 MAZ FUBP3 TMEM67 ATAD2 C16orf89 ALK PIDD1 TCF7L1 APC PDXK SHC3 NAA16 TRIO RAP1GAP2 LIFR ZNF79 TOMM40 KIT PTBP1 SLC6A9 AATF ZNF467 APBB3 APEH FBRS NUF2 ARPC5L RYR1 LAMA5 ILF3 PPFIA3 DPP9 HRAS CYP4F22 SLC39A7 AIG1 SYT8 ITPK1 AKT2 MICA GNAS BET1L SH3TC1 HIVEP1 ARL4C NECTIN2 WDR6 DNAJB6 PEDS1 INKA1 SYNGAP1 ZNF628 CELSR1 RBM15B MKNK2 CIRBP RBM15 TMEM248 CHRM4 TSC22D1 DGKG RIC8A LRRC14 CHRAC1 PHLDB1 ENO3 ASCC3 DUS3L TDRD3 ADSS1 FARP1 SH2D6 HPCAL1 RCN3 CXXC5 UBE2QL1 LRP6 MFN1 CREB3L4 DRC11L STX4 PDGFB DAB2IP NCOR2 OCIAD1 DLG5 ENOPH1 CDKN1A PRKCI ACTB CDH1 ZNF527 MYO10 GARS1 CASR NGFR DOCK6 TCTA MPDU1 MMACHC STAM2 SLC34A3 COL13A1 PRPF40A SRC TMEM41A CDK6 EPB41L1 RIN1 TRA2B INPP5E VGF DHX33 FOS BLTP3A ANAPC4 CNOT10 WDR12 TOP1MT COL22A1 ZNF250 MUC5AC JMY PCMTD2 CCNL1 EME2 ARHGEF16 RNF6 GPRC5C TMEM101 GADD45G TMEM120A TEF OR14A16 MAN1C1 NTRK3 PRKACA NTRK1 CDC42EP2 IFI30 MAP3K11 ANXA11 SECTM1 OSGIN1 TNS3 MAG HERC3 RAB20 CLEC16A CDKN1C RAB33B SLC7A6OS ZNF786 MLST8 MATR3 ATM ROS1 PPL PSCA NCS1 MEGF8 NAT10 LRRC40 PRPF6 ZDHHC11 ABRACL APCDD1L SDCBP2 MRPL48 CHRNA4 SLC9A3 MIDN KIF22 PHPT1 PTPRU RPH3AL RNF213 CIPC NDUFS3 DUSP4 ADK GRIN1 TOR4A PLXNA4 UBP1 NTRK2 OXSR1 SCRN2 SNRNP70 TAMALIN SYNGR4 ADAM11 MTHFD1L ENO1 TOX2 HNF1A ZNF292 CLPSL1 CCNI2 DCAF17 RAB26 CRELD1 SERPINB6 ATP1A3 OSBPL11 STON2 ELF3 ANP32B COMP GSE1 AGT SLC43A2 RBM22 TMEM204 KAT5 SLC39A1 TAGLN2 TRIB1 PIP5KL1 SIGMAR1 KDM6B CLPP ADPRHL1 RPL3 CES3 RPN1 ANXA4 TENT4A PTGDS KIF15 MRPL36 HNRNPA0 BRCA1 GADD45A MRGBP POLR2H CLEC3B KCNAB2 PLCD3 RPS26 PARP4 EIF3B PI4KB PLEC LTAP1 RASA3 VASN SURF6 NOP2 ETV4 QSOX2 STAMBP TXLNA TRIM47 MYBL1 ARFIP2 AXL RALGDS UBE2Q1 CHCHD6 CDCA2 ZFP36L2 ANO8 MTO1 APC2 ITPRIPL2 DEDD2 SLCO4A1 ERGIC1 EID1 FOXC1 TLCD1 AVPI1 H2BC5 PDE4A EEF1A1 PTK2 SLC39A13 PRDM16 AFG1L KMT2E CD74 RSAD1 CORO7 DDX21 ATRX RET PPP1R18 SET SLC34A2 PLAAT3 CNFN SLC44A2 MIF4GD MEAK7 PRPSAP1 ZNF546 MIER2 PPP1R13L POLE BUD31 UBAC1 IQSEC2 PHF19 SLC22A11 NUBP1 DHRS3 GAS6 RXRA HDAC4 LRRFIP2 ARRB1 RTN4R BRPF1 NUP188 EEIG1 MUC16 HMGA2 EBNA1BP2 ZNF488 ZMIZ1 SAE1 UBE2G2 IL17REL ADGRB1 SLC52A2 ANKRD2 RAB3A ADHFE1 C19orf12 GRINA GATA5 TNS1 MSH2 ZBTB4 EFCAB6 CYB561 HARBI1 LHX2 TMC8 TRIM14 TUBGCP6 KCTD21 LSP1 CYP11B2 XPR1 UQCC4 VMA12 ZNF335 GGNBP2 ABR PTDSS1 DDAH1 HSPG2 PRRC2B DAXX PRMT2IP ACOT11 PSMD3 RUNDC1 C2CD2 DNAJA3 NACC2 ADIRF S100A6 BBC3 IPO7 ATP5F1D SRSF10 PAFAH1B3 ERVK3-1 RRM1 DHRSX CCDC51 ACLY ERCC1 RTEL1 MAPK8 NFIB PC TSEN34 ADAMTSL4 LY6L CTDNEP1 BRMS1 ISG15 STRN4 S1PR4 GJC2 GSN HDAC5 EGFR DPM1 SLC9D1 PAPPA S100A16 APRT HNRNPA1 CPNE1 CLSTN2 RP1L1 NTHL1 MOB3A LZTS2 ARHGEF1 LEO1 PDP2 DCXR EFNA1 MRPL4 RHOD PDIA4 GPIHBP1 SLC6A3 MME VPS52 ABCC3 PDIA5 HES1 SNAI3 NPM1 FGFR2 TCF25 NKD2 POLR3K JRK HIRA HIVEP3 VAT1 CLCN6 ZSCAN20 LRSAM1 SLC6A4 RPL7L1 GATA2 CD274 NRDC RPL15 UCKL1 WNT9B H2BK1 NME1-NME2 TIMP3 SMARCD3 GNL1 UQCRC2 TOGARAM2 SMC1A RNF215 ZNF395 SHLD2 DIPK1B MINK1 PHF10 ZBTB25 H4C12 QTRT1 SENP3 PIP5K1C MYO1F PAXX PSMC5 HOXC10 SPNS3 IMPDH2 LHFPL5 SIRT5 ID1 TCF3 ARFGAP1 ZXDC ARMC2 SYT5 RBSN MKRN2 NRSN1 LAPTM4B PTGES2 FSD1 PPP1R14C KIFC3 EGR3 ANXA7 MAGEF1 ZFP36 LGI4 OTUD3 PLEKHH3 STK32C CIMIP2A IL12RB1 CSNK1D ZFPM1 MADCAM1 ATP9A DCAF13 UQCRC1 TSTD2 METAP1D MYO9A CARD19 RBFOX3 STK11 CIZ1 HIRIP3 PAFAH2 CYP2J2 GIPC1 ABCA2 NDC1 UBAP2 U2SURP LAMB2 CCDC24 ACSF3
